Paper: PMC9605200
Gene lists read by software from the paper's tables and supplementary files (Rummagene). Names were converted to human gene symbols, whatever the organism studied; row order is not kept.

Column: fnhum-16-960991.nxml--Unnamed_1; fnhum-16-960991.nxml--Unnamed_3; fnhum-16-960991.nxml--Unnamed_6
Caption: We compared the clustering results for the highest ranked graph per subcategory in **Table 3**  Phenotype clusters identified by color for the top ranking cosine and Euclidean graphs in the indirect, fused, and direct categoriesEuclidean k = 3 α = 1.06 clustersC1C4C5C3C2C6
Genes (5): C2 C3 C4A C5 C6
